Gene lists read by software from the paper's tables and supplementary files (Rummagene). Names were converted to human gene symbols, whatever the organism studied; row order is not kept.

Genes (11): ATG5, CD247, CSK, DNASE1L3, IL12RB1, IL12RB2, IRF8, STAT4, TNFAIP3, TNIP1, TYK2
Column: v1.xml-Table_1-French_GWAS

Genes (5): ARID5B, GSDMA, IKBKB, PRDM1, TET3
Column: v1.xml-Table_2-Unnamed_3

Paper: PMC6733404
